Gene lists read by software from the paper's tables and supplementary files (Rummagene). Names were converted to human gene symbols, whatever the organism studied; row order is not kept.

Genes (8): IL1RN, PSTPIP1, TNFRSF1A, NLRP12, MVK, MEFV, LPIN2, NLRP3
Column: fimmu-04-00096.nxml--Gene

Paper: PMC3632798
